Paper: PMC12436998 (part 4 of 6)
Source: Rummagene, which extracts columns of genes from supplementary tables. Genes are given as human symbols even where the study used another organism, and not in the table's order.

Column: GLIA-73-2167-s010.xlsx-STab8-DS_DEGs-Unnamed_27
Genes (1816): A4GALT, AACS, AADAT, AAMDC, AARS1, AASS, ABAT, ABCC4, ABHD12B, ABHD2, ABHD5, ABR, ABRACL, ACKR3, ACOT13, ACOXL, ACSS2, ACTC1, ADAM12, ADAM19, ADAMTS16, ADAMTS18, ADAMTS9, ADCY6, ADGRG1, ADGRG2, ADGRL3, ADGRV1, ADM, AEN, AFAP1L2, AFF3, AGBL1, AGO4, AGPAT3, AGPAT4, AHDC1, AHI1, AHSA1, AIM2, AIMP2, AJUBA, AK9, AKAP1, AKIRIN1, AKT3, ALAD, ALDH1A1, ALDH2, ALG1, ALKAL2, ALPK3, AMD1, AMMECR1, AMOT, AMOTL2, AMPH, ANGPT2, ANK2, ANKMY2, ANKRD18A, ANKRD26, ANKRD33B, ANKRD34B, ANKRD36C, ANKRD6, ANP32B, ANTXR1, ANTXR2, ANXA1, AP1M2, AP1S2, AP1S3, APAF1, APBA2, APBB1, APC2, APCDD1, APELA, APLP1, APOA1, APOB, APOE, APOLD1, APPBP2, APPL2, APRT, AQP1, ARFGEF1, ARFGEF3, ARHGAP10, ARHGAP28, ARHGAP33, ARHGAP42, ARHGAP45, ARHGEF17, ARHGEF19, ARHGEF40, ARID5B, ARK2C, ARL10, ARL2BP, ARL4C, ARMC6, ARNT2, ARRB1, ARSL, ARX, ASAP2, ASCL1, ASH2L, ASIC1, ASS1, ASTN1, ASTN2, ASXL1, ASXL3, ATAT1, ATCAY, ATF3, ATF6, ATOH8, ATP11C, ATP1A2, ATP2B1, ATP5MC1, ATP5ME, ATP5PD, ATP6V0B, ATP6V0E1, ATP6V0E2, ATP6V1E1, ATRNL1, ATXN7L1, AUNIP, AUTS2, B3GALNT1, B3GALT1, B3GALT5, B3GAT2, B3GNT2, B3GNT7, B4GALT4, BAALC, BACE1, BACH2, BAHCC1, BAHD1, BAIAP2, BAMBI, BARHL1, BARHL2, BBS2, BBS5, BCAR3, BCAS4, BCL11A, BCL2, BCOR, BCORL1, BDH1, BEND4, BFAR, BICDL2, BIK, BIVM, BLOC1S1, BLVRA, BLVRB, BMF, BMPR1B, BNC2, BNIP3L, BNIPL, BOC, BOP1, BORCS7, BPNT2, BRD3OS, BST2, BTBD17, BTBD6, BTBD9, BTF3, BTG2, BTG3, C11orf71, C12orf76, C13orf42, C14orf132, C19orf33, C1QBP, C1QTNF6, C1orf115, C20orf96, C5, C5orf24, C6orf132, C6orf141, C6orf89, C8orf58, CA3, CABLES1, CABLES2, CACHD1, CACNA2D1, CACNG8, CADM1, CADM3, CADPS2, CAMK2N1, CAMK2N2, CAMKV, CAP2, CAPG, CAPN1, CAPN2, CAPS2, CARD8, CARF, CARHSP1, CASP3, CAVIN1, CBLN1, CC2D2A, CCDC102B, CCDC125, CCDC146, CCDC148, CCDC169, CCDC177, CCDC186, CCDC191, CCDC30, CCDC40, CCDC57, CCDC7, CCDC80, CCDC92, CCDC92B, CCDC93, CCM2L, CCN2, CCND2, CCNE1, CCNG2, CCSER2, CCT3, CCT5, CD24, CD47, CD55, CD82, CD9, CD99, CD99L2, CDC37L1, CDC50B, CDC6, CDCA7L, CDCP1, CDH1, CDH11, CDH2, CDH20, CDH3, CDK19, CDK20, CDK6, CDKL5, CDO1, CDON, CDS1, CDX2, CDYL, CDYL2, CEBPZ, CEBPZOS, CENPX, CEP112, CEP126, CEP19, CEP250, CEP290, CEP41, CEP85L, CEP89, CES2, CFAP210, CFAP77, CFAP91, CFAP95, CFAP96, CFL2, CGN, CGNL1, CHFR, CHMP3, CHRM3, CHRNB1, CHST6, CHST7, CHST8, CILP2, CISD3, CKMT1A, CKMT1B, CLDN1, CLDN10, CLDN6, CLDN7, CLGN, CLHC1, CLIC4, CLIP3, CLMN, CLN5, CLU, CLVS1, CNIH4, CNKSR2, CNMD, CNOT3, CNTN1, CNTRL, COBL, COL11A1, COL14A1, COL1A1, COL1A2, COL2A1, COL4A5, COL4A6, COL5A1, COL5A2, COL6A3, COL9A1, COL9A2, COL9A3, COLEC12, COLGALT1, COLGALT2, COMMD3, COMTD1, COTL1, COX5B, COX6A1, COX6B1, COX7A2, COX7C, CPE, CPNE2, CPNE7, CPS1, CPT1A, CR1L, CRABP2, CRB2, CREB5, CRIP2, CRIPTO, CROCC, CROT, CRYBG1, CRYBG3, CRYM, CSKMT, CSRNP3, CST3, CSTPP1, CTNNA2, CTNND2, CTSC, CTSD, CTSF, CTSV, CTTNBP2, CTXN1, CUEDC1, CUL7, CUL9, CXCL12, CXCL14, CXCR4, CXXC4, CYCS, CYP26A1, CYP26C1, CYP2S1, CYP46A1, DAAM2, DAB2, DACH1, DACT3, DAP, DBNDD1, DCAF10, DCAF4, DCC, DCDC1, DCHS1, DCLK1, DCLRE1C, DCPH1, DCUN1D5, DCX, DCXR, DDAH2, DDHD2, DDIT4L, DDR2, DDT, DDX21, DDX25, DEGS1, DENND1B, DENND2A, DENND5B, DENND6B, DEPTOR, DESI2, DET1, DGKI, DGKZ, DHRS3, DHX37, DIAPH2, DISP1, DKK1, DLAT, DLC1, DLG4, DLK1, DLL1, DMKN, DMRT3, DMRTA1, DMRTA2, DMXL2, DNAAF11, DNAH6, DNAJA2, DNAJB2, DNAJB6, DNAJC12, DNASE1, DNMT3B, DOCK5, DOK6, DPEP3, DPF1, DPH2, DPPA2, DPPA3, DPPA4, DPY19L1, DPY19L2, DPYSL3, DPYSL4, DPYSL5, DRD4, DSCC1, DTX4, DUSP6, DUSP9, DYNC2I1, DYNC2LI1, DYNLT2B, DZIP1, DZIP1L, E2F6, EBF1, ECI2, EDIL3, EDNRA, EDNRB, EEF1A2, EFEMP2, EFHC1, EFHD1, EFNB1, EFNB2, EFNB3, EFR3B, EGLN3, EID1, EID2, EID2B, EIF3K, EIF6, ELAVL3, ELAVL4, ELF1, ELF3, ELMO2, EMB, EMD, EMG1, EMP2, EMX2, ENDOV, ENHO, ENKD1, ENO3, ENPP1, ENTPD4, EPB41L4B, EPCAM, EPHA1, EPHA7, EPHB3, EPHX2, EPHX3, EPM2AIP1, EPS8L2, ERBB2, ERBB3, ERBB4, ERCC6L, ESRP1, ESRP2, ESRRG, ETV4, EVA1B, EXD3, EXOC2, EXOSC5, EXPH5, EXT1, EYA1, EYA2, EYA4, EZR, F11R, F2RL1, FAABTP, FABP5, FADS1, FADS2, FAM107A, FAM110B, FAM114A1, FAM120B, FAM124A, FAM169A, FAM171A1, FAM181A, FAM20A, FAM20C, FAM217B, FAM227A, FAM228B, FAM89A, FAM89B, FANK1, FAP, FAR2, FASTKD4, FBLIM1, FBLN7, FBN1, FBN2, FBRS, FBXL17, FBXL2, FBXO2, FBXO28, FBXO4, FERMT1, FERMT2, FEZ1, FEZ2, FEZF1, FEZF2, FGF19, FGF2, FGF4, FGF9, FGFRL1, FHAD1, FHL2, FKBP1A, FKBP4, FKBP7, FKBP9, FLNB, FLRT2, FLT1, FMN2, FN1, FNDC3A, FNDC5, FNIP2, FOSL2, FOXA3, FOXE3, FOXH1, FOXK1, FOXO1, FOXO4, FOXP2, FOXP4, FRA10AC1, FRAT1, FRAT2, FREM1, FRMD4B, FRZB, FSD1L, FSIP2, FUOM, FXYD5, FYN, FZD1, FZD2, FZD3, FZD5, FZD8, FZR1, G3BP2, GABRB3, GADD45GIP1, GALC, GALNT16, GALNT17, GALNT3, GALNT7, GARIN1B, GAS1, GAS2L3, GAS7, GATA3, GATA6, GBE1, GCLC, GCNT2, GDF3, GDF7, GDI1, GDPD2, GFOD1, GFPT2, GFRA1, GFRA2, GFUS, GGH, GKAP1, GLB1L3, GLI1, GLI3, GLIS2, GLIS3, GLS, GLTP, GMDS, GNG12, GNG2, GNG4, GNPNAT1, GNPTAB, GOLGA8A, GOLGA8B, GOLIM4, GOLM2, GOPC, GPATCH4, GPC3, GPC6, GPCPD1, GPLD1, GPM6A, GPR143, GPR160, GPR161, GPR173, GPR176, GPR19, GPR20, GPRIN2, GPSM1, GPSM2, GPX7, GRB14, GRB7, GREB1, GRHL2, GRID2, GRIP2, GRM3, GRM4, GRTP1, GSAP, GSTM3, GSTO2, GSTP1, GUCA1A, GUCY1A1, GVQW3, H1-0, H1-3, H2BC21, H2BC9, H4C11, H6PD, HABP4, HACL1, HDAC6, HDAC9, HECW2, HERC5, HES1, HES4, HES5, HESX1, HEY1, HEY2, HGSNAT, HHAT, HHEX, HHLA1, HINT3, HIPK2, HLA-DOA, HMOX2, HOXB1, HOXB2, HOXB3, HOXB5, HP1BP3, HPDL, HPGD, HRK, HS3ST5, HSD17B2, HSPA1A, HSPA2, HSPA8, HSPA9, HSPBP1, HSPG2, HTATIP2, HTR1D, HYLS1, IAH1, ICA1, ICA1L, ID1, ID3, IDO1, IDS, IER5L, IFI6, IFITM3, IFT140, IFT81, IGDCC3, IGFBP5, IGSF1, IKBIP, IKZF4, IL11RA, IL13RA1, IL17RD, IL6ST, ILDR2, IMP3, IMPA2, INA, ING4, INKA2, INO80D, INPP5K, IQCE, IQCK, IQGAP1, IRAG1, IRAK1BP1, IRS1, IRX1, IRX2, ISG15, ISOC2, ISYNA1, ITGA2, ITGA6, ITGA8, ITM2A, ITPK1, ITPKB, ITPR2, ITPR3, ITPRID2, ITPRIPL2, JADE1, JADE2, JAG1, JAKMIP2, JAM2, JARID2, JMJD1C, KANK4, KANSL3, KAT7, KATNAL1, KCNG3, KCNJ4, KCNK1, KCNK10, KCNK12, KCNK6, KCNN2, KCNS3, KCTD12, KCTD14, KCTD20, KCTD7, KDF1, KDM4C, KDM6B, KDR, KHNYN, KIAA1549, KIF1A, KIF27, KIF5A, KIFAP3, KIFC2, KIT, KIZ, KLF5, KLF7, KLHDC8A, KLHDC8B, KLHL14, KLHL22, KLHL4, KLKB1, KREMEN1, KRTCAP3, KSR2, L1TD1, LAD1, LAMB2, LANCL1, LAPTM4B, LARGE2, LBH, LCA5, LCK, LDB2, LDHD, LEF1, LEMD1, LFNG, LGALS3, LGALS8, LGI1, LGR4, LGR5, LHFPL4, LHX9, LIFR, LIM2, LIN28A, LINGO1, LIX1, LIX1L, LLGL2, LMF1, LMLN, LMO1, LMOD1, LMX1A, LNPEP, LOXL1, LPAR3, LPIN1, LPIN2, LRAT, LRATD1, LRATD2, LRP11, LRP2, LRP4, LRRC4, LRRC4B, LRRC4C, LRRC57, LRRC8C, LRRIQ1, LRRN2, LSAMP, LSM10, LTBP4, LUZP2, LYN, LYPD1, LYRM9, LYST, MAB21L2, MACC1, MACROH2A1, MACROH2A2, MAD2L2, MAFB, MAGED1, MAGEH1, MAGI2, MAK16, MAL2, MAML3, MAN1A2, MAN1C1, MAN2A1, MAN2A2, MAP1A, MAP1B, MAP2, MAP6, MAP7, MAPK8IP3, MARCHF3, MARCHF5, MARCKS, MARF1, MARVELD2, MARVELD3, MAST4, MATCAP1, MATK, MB21D2, MBNL2, MBP, MBTPS2, MCC, MCOLN3, MCU, MDGA1, MECOM, MECP2, MEF2C, MEGF6, MEGF8, MEGF9, MEIS1, MEIS2, MESP1, MET, METRN, MFGE8, MGAT3, MGMT, MGST1, MICB, MID1, MITF, MLEC, MLLT1, MLLT3, MLX, MMADHC, MMP24, MMP25, MMRN1, MNS1, MOAP1, MOB3A, MORC4, MORN4, MRAP2, MRC2, MRM1, MRPL15, MRPL18, MRPS12, MRPS18A, MRS2, MSANTD4, MSI1, MSRB3, MSX2, MT1E, MT1F, MT1G, MT1H, MT1X, MT2A, MTA3, MTCL1, MTERF2, MTHFD2, MTMR12, MTMR14, MTMR4, MTR, MTSS2, MUC3A, MVB12B, MXD3, MXRA8, MYB, MYL6, MYL7, MYL9, MYLIP, MYLK, MYO1E, MYOF, MYOZ3, MZF1, NAALAD2, NALF2, NANOG, NAP1L5, NARS1, NAV1, NAV3, NBEAL2, NCALD, NCAM1, NCKAP5, NCOA6, NDN, NDRG1, NDUFAB1, NDUFAF4, NDUFAF7, NDUFB9, NDUFS6, NECAB1, NEDD9, NEFL, NEK6, NEK8, NEO1, NEXN, NFATC1, NFE2L3, NFIB, NHLH1, NID1, NID2, NIPAL1, NKD1, NKX1-2, NLGN1, NLGN2, NLGN4X, NLN, NLRP1, NME5, NMI, NMRK2, NOC3L, NOG, NOL11, NOL4L, NOP16, NOP56, NOS1, NOS2, NOTCH2, NOVA1, NOVA2, NPC1, NPR3, NQO2, NR2E1, NR2F1, NR2F2, NR3C1, NR5A2, NRIP1, NRP1, NRXN1, NRXN2, NSD2, NSG1, NTN1, NTRK2, NUAK1, NUAK2, NUCB2, NUDT1, NUP35, OAF, OAT, OAZ2, ODC1, ODF2, OGDHL, OLFM3, OLFML3, OLIG3, ONECUT2, OPN3, ORAI2, ORMDL2, OSBPL10, OTX1, OVOL1, OXNAD1, P3H1, P3H2, P4HA2, PACSIN3, PAG1, PAIP2B, PAK1IP1, PAK3, PALLD, PALM, PALS1, PAMR1, PAPLN, PAPPA, PARD3B, PARN, PARP14, PARVA, PATJ, PAX3, PAX5, PAX6, PBK, PCBP4, PCDH1, PCDH11X, PCDH11Y, PCDH17, PCDH19, PCDH8, PCDH9, PCDHA10, PCDHGA6, PCED1A, PCOLCE, PCYOX1L, PCYT1B, PDCD10, PDCD2L, PDCD4, PDGFA, PDGFC, PDGFRA, PDGFRB, PDK3, PDLIM1, PDLIM7, PDPN, PEDS1, PER1, PEX11A, PFKFB3, PFKFB4, PHACTR2, PHB1, PHC1, PHC2, PHLDA1, PHLDA2, PIANP, PIAS1, PIBF1, PIEZO1, PIEZO2, PIGL, PIGX, PIK3CD, PIK3R1, PIM2, PINX1, PIP4P2, PIPOX, PITPNC1, PITX1, PIWIL2, PKDCC, PKIA, PKIB, PKNOX2, PLA2G3, PLAAT3, PLAAT5, PLAC9, PLAGL1, PLCB1, PLCE1, PLCL2, PLEKHA4, PLEKHG1, PLK2, PLP1, PLPP1, PLPP2, PLS1, PLS3, PLSCR1, PLXNB2, PMAIP1, PNMA1, PNMA8A, PNO1, PNP, PODXL, POFUT4, POLR1G, POLR3G, POLR3GL, POSTN, POU3F1, POU3F2, POU3F3, POU5F1, POU5F1B, PPA1, PPARGC1B, PPFIBP1, PPL, PPM1H, PPM1J, PPM1N, PPP1R14A, PPP1R1B, PPP1R3E, PPP1R3F, PPP2R2B, PPP2R2C, PPP2R5A, PRDM14, PRDM16, PRDX1, PRELID2, PRH1, PRKACA, PRKCA, PRR13, PRR15, PRSS16, PRSS8, PRTG, PSMB3, PSTPIP2, PTAR1, PTCHD1, PTGES2, PTGIS, PTGR1, PTGR3, PTH1R, PTPN18, PTPN2, PTPN21, PTPRM, PTPRO, PURG, PWP1, PWWP3B, PYCARD, PYGO1, QSOX1, R3HDM2, RAB11FIP1, RAB15, RAB25, RAB3B, RABGAP1L, RABGGTB, RABL2A, RAC3, RADX, RAI1, RALGDS, RAP1GAP2, RARG, RARRES2, RASGRP2, RBFOX1, RBFOX3, RBM47, RBMS2, RBP7, RBPMS, RBPMS2, RCAN3, RCBTB2, REC8, RELA, RELN, REPIN1, RESF1, RET, REV3L, REXO2, RFX2, RFX3, RFX4, RFXAP, RGS12, RGS16, RGS3, RGS5, RHBDD1, RHBDD2, RHBDL3, RHOB, RHOBTB1, RHOBTB2, RHOBTB3, RIGI, RIMBP2, RIMS4, RIN2, RINL, RIPK4, RIPOR1, RIPPLY3, RND2, RNF103, RNF125, RNF144A, RNF152, RNF175, RNFT2, ROBO2, ROR1, RORA, RPF2, RPL12, RPL27A, RPP25, RPRM, RPRML, RPS29, RPSA, RRAGD, RRAS2, RRP12, RRP9, RRS1, RSPH3, RSPO1, RSPO2, RSPO3, RTL5, RTL6, RTN1, RTN4IP1, RTP1, RYR1, RYR2, S1PR1, SACK1F, SACK1G, SAMD5, SAMHD1, SANBR, SARM1, SAT1, SCAMP5, SCD, SCD5, SCG3, SCGB3A2, SCML1, SCN3A, SCN9A, SCNN1A, SCUBE1, SCUBE2, SCUBE3, SDK1, SDK2, SEC31B, SEL1L3, SELENOP, SELENOW, SEMA3C, SEMA4F, SEMA6A, SENP2, SEPHS1, SERF2, SERPINB9, SERTAD2, SETBP1, SETD7, SEZ6, SFMBT2, SFRP1, SFT2D1, SGF29, SGIP1, SGK3, SH3KBP1, SHANK2, SHC3, SHFL, SHISA9, SIMC1, SINHCAF, SIPA1L2, SIRT1, SIRT3, SKIDA1, SKIL, SLC16A1, SLC16A14, SLC1A3, SLC22A17, SLC24A2, SLC25A16, SLC25A19, SLC25A22, SLC25A24, SLC25A26, SLC27A3, SLC29A1, SLC29A3, SLC2A1, SLC2A4RG, SLC30A3, SLC35D1, SLC35E2B, SLC35F2, SLC35F6, SLC36A4, SLC37A1, SLC38A5, SLC38A7, SLC44A1, SLC4A11, SLC66A3, SLC6A15, SLC6A16, SLC7A2, SLC7A3, SLCO1A2, SLCO4A1, SLIRP, SLIT2, SLIT3, SLITRK5, SLX9, SMAD3, SMAD9, SMAGP, SMARCA2, SMARCD3, SMIM10L2A, SMIM24, SMIM8, SMPDL3B, SNAI2, SNCA, SNRPN, SOBP, SORBS1, SORBS2, SORCS2, SORL1, SOS2, SOX1, SOX10, SOX15, SOX17, SOX2, SOX21, SOX3, SOX5, SOX6, SOX9, SP2, SP5, SPACA9, SPAG16, SPAG17, SPARC, SPATA17, SPATA33, SPECC1, SPEF2, SPHK1, SPINK5, SPINT1, SPINT2, SPOCK1, SPRYD4, SPSB2, SRGAP3, SRR, SRRM4, SRY, SS18L2, SSBP4, SSTR2, ST14, ST3GAL1, ST6GAL1, ST6GAL2, ST8SIA1, ST8SIA2, STEAP2, STIM1, STK38L, STK40, STMN4, STOM, STOX2, STX3, SULF1, SULF2, SUN2, SVIL, SWAP70, SYNGR3, SYT11, SYT14, SYT17, SYT2, SYT6, SYTL2, TAF4B, TAGLN3, TALDO1, TANC1, TANC2, TAOK3, TAP1, TARS1, TBC1D15, TBC1D23, TBC1D30, TBC1D32, TBC1D5, TBC1D9, TBCK, TBX1, TBX2, TBX3, TC2N, TCAF1, TCEA1, TCEAL3, TCEAL5, TCEAL7, TCHP, TCTN1, TCTN2, TEAD4, TECPR1, TENM2, TENM4, TENT5A, TENT5B, TERF1, TESMIN, TET2, TEX10, TEX15, TFAP2A, TFE3, TFPI, TGFBR1, THBS2, THEM4, THRB, THY1, TIMCC, TIMM10, TIMM13, TIMM50, TIMP3, TIMP4, TIPE1, TJP2, TJP3, TLCD1, TLE2, TMC5, TMEM106C, TMEM125, TMEM132A, TMEM132B, TMEM132C, TMEM147, TMEM158, TMEM164, TMEM170B, TMEM175, TMEM178A, TMEM231, TMEM263, TMEM37, TMEM38A, TMEM54, TMEM64, TMEM67, TMEM88, TMEM8B, TMEM91, TMSB15A, TMX1, TMX4, TNFAIP1, TNFRSF19, TNFRSF25, TNNC2, TNNT1, TNRC18, TOM1L2, TOMM7, TOP1MT, TOR3A, TP53RK, TPBG, TPD52, TPM3, TPPP3, TPST2, TRABD2A, TRAF3, TRAPPC2L, TRH, TRIAP1, TRIL, TRIM25, TRIM38, TRIM39, TRIM5, TRIM71, TRIM9, TRIML2, TRMT9B, TRNP1, TRO, TRPC4, TRPM3, TSC22D3, TSHZ1, TSHZ2, TSLIG3A, TSPAN11, TSPAN17, TSPAN18, TSPOAP1, TSPYL4, TSTD1, TTC28, TTC3, TTC32, TTLL12, TTLL3, TTR, TTYH1, TTYH3, TUBA4A, TUBGCP5, TUNAR, TXLNG, TXNIP, UBA52, UBALD1, UBE2J1, UBE3D, UBTD1, UCHL1, UGP2, UGT3A2, UGT8, ULK2, ULK4, UNC13A, UNC5B, UNC5C, UNG, UPP1, UQCRH, UQCRHL, USO1, USP28, USP3, USP32, USP44, USP9X, UTF1, UTP25, VAMP8, VANGL2, VASH1, VASH2, VASP, VCAM1, VENTX, VEPH1, VGLL3, VGLL4, VIM, VIPR2, VPS18, VRTN, VSIG10, VSNL1, VWDE, WASF1, WASF3, WDHD1, WDR13, WDR4, WDR43, WDR74, WDR86, WFIKKN1, WHAMM, WIPF1, WLS, WNT2B, WNT3A, WNT4, WNT5A, WNT5B, WNT7B, WSB1, WTIP, WWC1, XYLT1, YAF2, YBX2, YDJC, YPEL1, YRDC, ZBED6, ZBTB16, ZBTB20, ZBTB3, ZC3H12B, ZC3H6, ZDBF2, ZDHHC23, ZEB1, ZFAND3, ZFHX3, ZFHX4, ZFP36L1, ZFP42, ZFYVE16, ZHX1, ZIC1, ZIC4, ZIK1, ZKSCAN1, ZKSCAN2, ZKSCAN8, ZMAT1, ZNF101, ZNF134, ZNF135, ZNF197, ZNF202, ZNF267, ZNF296, ZNF300, ZNF316, ZNF35, ZNF350, ZNF362, ZNF395, ZNF398, ZNF428, ZNF480, ZNF501, ZNF502, ZNF503, ZNF518B, ZNF521, ZNF525, ZNF528, ZNF536, ZNF580, ZNF584, ZNF587B, ZNF589, ZNF595, ZNF600, ZNF613, ZNF614, ZNF616, ZNF618, ZNF649, ZNF667, ZNF677, ZNF688, ZNF692, ZNF70, ZNF701, ZNF703, ZNF704, ZNF708, ZNF713, ZNF717, ZNF721, ZNF785, ZNF800, ZNF813, ZNF814, ZNF829, ZNF83, ZNF836, ZNF850, ZNF880, ZNF883, ZPR1, ZSCAN10, ZSCAN2, ZSWIM6, ZYG11A

Column: GLIA-73-2167-s010.xlsx-STab8-DS_DEGs-Unnamed_34
Genes (1818): A4GALT, AACS, AADAT, AAMDC, AARS1, AASS, ABAT, ABCC4, ABHD12B, ABHD2, ABHD5, ABR, ABRACL, ACKR3, ACOT13, ACOXL, ACSS2, ACTC1, ADAM12, ADAM19, ADAMTS16, ADAMTS18, ADAMTS9, ADCY6, ADGRG1, ADGRG2, ADGRL3, ADGRV1, ADM, AEN, AFAP1L2, AFF3, AGBL1, AGO4, AGPAT3, AGPAT4, AHDC1, AHI1, AHSA1, AIM2, AIMP2, AJUBA, AK9, AKAP1, AKIRIN1, AKT3, ALAD, ALDH1A1, ALDH2, ALG1, ALKAL2, ALPK3, AMD1, AMMECR1, AMOT, AMOTL2, AMPH, ANGPT2, ANK2, ANKMY2, ANKRD18A, ANKRD26, ANKRD33B, ANKRD34B, ANKRD36C, ANKRD6, ANP32B, ANTXR1, ANTXR2, ANXA1, AP1M2, AP1S2, AP1S3, APAF1, APBA2, APBB1, APC2, APCDD1, APELA, APLP1, APOA1, APOB, APOE, APOLD1, APPBP2, APPL2, APRT, AQP1, ARFGEF1, ARFGEF3, ARHGAP10, ARHGAP28, ARHGAP33, ARHGAP42, ARHGAP45, ARHGEF17, ARHGEF19, ARHGEF40, ARID5B, ARK2C, ARL10, ARL2BP, ARL4C, ARMC6, ARNT2, ARRB1, ARSL, ARX, ASAP2, ASCL1, ASH2L, ASIC1, ASS1, ASTN1, ASTN2, ASXL1, ASXL3, ATAT1, ATCAY, ATF3, ATF6, ATOH8, ATP11C, ATP1A2, ATP2B1, ATP5MC1, ATP5ME, ATP5PD, ATP6V0B, ATP6V0E1, ATP6V0E2, ATP6V1E1, ATRNL1, ATXN7L1, AUNIP, AUTS2, B3GALNT1, B3GALT1, B3GALT5, B3GAT2, B3GNT2, B3GNT7, B4GALT4, BAALC, BACE1, BACH2, BAHCC1, BAHD1, BAIAP2, BAMBI, BARHL1, BARHL2, BBS2, BBS5, BCAR3, BCAS4, BCL11A, BCL2, BCOR, BCORL1, BDH1, BEND4, BFAR, BICDL2, BIK, BIVM, BLOC1S1, BLVRA, BLVRB, BMF, BMPR1B, BNC2, BNIP3L, BNIPL, BOC, BOP1, BORCS7, BPNT2, BRD3OS, BST2, BTBD17, BTBD6, BTBD9, BTF3, BTG2, BTG3, C11orf71, C12orf76, C13orf42, C14orf132, C19orf33, C1QBP, C1QTNF6, C1orf115, C20orf96, C5, C5orf24, C6orf132, C6orf141, C6orf89, C8orf58, CA3, CABLES1, CABLES2, CACHD1, CACNA2D1, CACNG8, CADM1, CADM3, CADPS2, CAMK2N1, CAMK2N2, CAMKV, CAP2, CAPG, CAPN1, CAPN2, CAPS2, CARD8, CARF, CARHSP1, CASP3, CAVIN1, CBLN1, CC2D2A, CCDC102B, CCDC125, CCDC146, CCDC148, CCDC169, CCDC177, CCDC186, CCDC191, CCDC30, CCDC40, CCDC57, CCDC7, CCDC80, CCDC92, CCDC92B, CCDC93, CCM2L, CCN2, CCND2, CCNE1, CCNG2, CCSER2, CCT3, CCT5, CD24, CD47, CD55, CD82, CD9, CD99, CD99L2, CDC37L1, CDC50B, CDC6, CDCA7L, CDCP1, CDH1, CDH11, CDH2, CDH20, CDH3, CDK19, CDK20, CDK6, CDKL5, CDO1, CDON, CDS1, CDX2, CDYL, CDYL2, CEBPZ, CEBPZOS, CENPX, CEP112, CEP126, CEP19, CEP250, CEP290, CEP41, CEP85L, CEP89, CES2, CFAP210, CFAP77, CFAP91, CFAP95, CFAP96, CFL2, CGN, CGNL1, CHFR, CHMP3, CHRM3, CHRNB1, CHST6, CHST7, CHST8, CILP2, CISD3, CKMT1A, CKMT1B, CLDN1, CLDN10, CLDN6, CLDN7, CLGN, CLHC1, CLIC4, CLIP3, CLMN, CLN5, CLU, CLVS1, CNIH4, CNKSR2, CNMD, CNOT3, CNTN1, CNTRL, COBL, COL11A1, COL14A1, COL1A1, COL1A2, COL2A1, COL4A5, COL4A6, COL5A1, COL5A2, COL6A3, COL9A1, COL9A2, COL9A3, COLEC12, COLGALT1, COLGALT2, COMMD3, COMTD1, COTL1, COX5B, COX6A1, COX6B1, COX7A2, COX7C, CPE, CPNE2, CPNE7, CPS1, CPT1A, CR1L, CRABP2, CRB2, CREB5, CRIP2, CRIPTO, CROCC, CROT, CRYBG1, CRYBG3, CRYM, CSKMT, CSRNP3, CST3, CSTPP1, CTNNA2, CTNND2, CTSC, CTSD, CTSF, CTSV, CTTNBP2, CTXN1, CUEDC1, CUL7, CUL9, CXCL12, CXCL14, CXCR4, CXXC4, CYCS, CYP26A1, CYP26C1, CYP2S1, CYP46A1, DAAM2, DAB2, DACH1, DACT3, DAP, DBNDD1, DCAF10, DCAF4, DCC, DCDC1, DCHS1, DCLK1, DCLRE1C, DCPH1, DCUN1D5, DCX, DCXR, DDAH2, DDHD2, DDIT4L, DDR2, DDT, DDX21, DDX25, DEGS1, DENND1B, DENND2A, DENND5B, DENND6B, DEPTOR, DESI2, DET1, DGKI, DGKZ, DHRS3, DHX37, DIAPH2, DISP1, DKK1, DLAT, DLC1, DLG4, DLK1, DLL1, DMKN, DMRT3, DMRTA1, DMRTA2, DMXL2, DNAAF11, DNAH6, DNAJA2, DNAJB2, DNAJB6, DNAJC12, DNASE1, DNMT3B, DOCK5, DOK6, DPEP3, DPF1, DPH2, DPPA2, DPPA3, DPPA4, DPY19L1, DPY19L2, DPYSL3, DPYSL4, DPYSL5, DRD4, DSCC1, DTX4, DUSP6, DUSP9, DYNC2I1, DYNC2LI1, DYNLT2B, DZIP1, DZIP1L, E2F6, EBF1, ECI2, EDIL3, EDNRA, EDNRB, EEF1A2, EFEMP2, EFHC1, EFHD1, EFNB1, EFNB2, EFNB3, EFR3B, EGLN3, EID1, EID2, EID2B, EIF3K, EIF6, ELAVL3, ELAVL4, ELF1, ELF3, ELMO2, EMB, EMD, EMG1, EMP2, EMX2, ENDOV, ENHO, ENKD1, ENO3, ENPP1, ENTPD4, EPB41L4B, EPCAM, EPHA1, EPHA7, EPHB3, EPHX2, EPHX3, EPM2AIP1, EPS8L2, ERBB2, ERBB3, ERBB4, ERCC6L, ESRP1, ESRP2, ESRRG, ETV4, EVA1B, EXD3, EXOC2, EXOSC5, EXPH5, EXT1, EYA1, EYA2, EYA4, EZR, F11R, F2RL1, FAABTP, FABP5, FADS1, FADS2, FAM107A, FAM110B, FAM114A1, FAM120B, FAM124A, FAM169A, FAM171A1, FAM174C, FAM181A, FAM20A, FAM20C, FAM217B, FAM227A, FAM228B, FAM89A, FAM89B, FANK1, FAP, FAR2, FASTKD4, FBLIM1, FBLN7, FBN1, FBN2, FBRS, FBXL17, FBXL2, FBXO2, FBXO28, FBXO4, FERMT1, FERMT2, FEZ1, FEZ2, FEZF1, FEZF2, FGF19, FGF2, FGF4, FGF9, FGFRL1, FHAD1, FHL2, FKBP1A, FKBP4, FKBP7, FKBP9, FLNB, FLRT2, FLT1, FMN2, FN1, FNDC3A, FNDC5, FNIP2, FOSL2, FOXA3, FOXE3, FOXH1, FOXK1, FOXO1, FOXO4, FOXP2, FOXP4, FRA10AC1, FRAT1, FRAT2, FREM1, FRMD4B, FRZB, FSD1L, FSIP2, FUOM, FXYD5, FYN, FZD1, FZD2, FZD3, FZD5, FZD8, FZR1, G3BP2, GABRB3, GADD45GIP1, GALC, GALNT16, GALNT17, GALNT3, GALNT7, GARIN1B, GAS1, GAS2L3, GAS7, GATA3, GATA6, GBE1, GCLC, GCNT2, GDF3, GDF7, GDI1, GDPD2, GFOD1, GFPT2, GFRA1, GFRA2, GFUS, GGH, GKAP1, GLB1L3, GLI1, GLI3, GLIS2, GLIS3, GLS, GLTP, GMDS, GNG12, GNG2, GNG4, GNPNAT1, GNPTAB, GOLGA8A, GOLGA8B, GOLIM4, GOLM2, GOPC, GPATCH4, GPC3, GPC6, GPCPD1, GPLD1, GPM6A, GPR143, GPR160, GPR161, GPR173, GPR176, GPR19, GPR20, GPRIN2, GPSM1, GPSM2, GPX7, GRB14, GRB7, GREB1, GRHL2, GRID2, GRIP2, GRM3, GRM4, GRTP1, GSAP, GSTM3, GSTO2, GSTP1, GUCA1A, GUCY1A1, GVQW3, H1-0, H1-3, H2BC21, H2BC9, H4C11, H6PD, HABP4, HACL1, HDAC6, HDAC9, HECW2, HERC5, HES1, HES4, HES5, HESX1, HEY1, HEY2, HGSNAT, HHAT, HHEX, HHLA1, HINT3, HIPK2, HLA-DOA, HMOX2, HOXB1, HOXB2, HOXB3, HOXB5, HP1BP3, HPDL, HPGD, HRK, HS3ST5, HSD17B2, HSPA1A, HSPA2, HSPA8, HSPA9, HSPBP1, HSPG2, HTATIP2, HTR1D, HYLS1, IAH1, ICA1, ICA1L, ID1, ID3, IDO1, IDS, IER5L, IFI6, IFITM3, IFT140, IFT81, IGDCC3, IGFBP5, IGSF1, IKBIP, IKZF4, IL11RA, IL13RA1, IL17RD, IL6ST, ILDR2, IMP3, IMPA2, INA, ING4, INKA2, INO80D, INPP5K, IQCE, IQCK, IQGAP1, IRAG1, IRAK1BP1, IRS1, IRX1, IRX2, ISG15, ISOC2, ISYNA1, ITGA2, ITGA6, ITGA8, ITM2A, ITPK1, ITPKB, ITPR2, ITPR3, ITPRID2, ITPRIPL2, JADE1, JADE2, JAG1, JAKMIP2, JAM2, JARID2, JMJD1C, KANK4, KANSL3, KAT7, KATNAL1, KCNG3, KCNJ4, KCNK1, KCNK10, KCNK12, KCNK6, KCNN2, KCNS3, KCTD12, KCTD14, KCTD20, KCTD7, KDF1, KDM4C, KDM6B, KDR, KHNYN, KIAA1549, KIF1A, KIF27, KIF5A, KIFAP3, KIFC2, KIT, KIZ, KLF5, KLF7, KLHDC8A, KLHDC8B, KLHL14, KLHL22, KLHL4, KLKB1, KREMEN1, KRTCAP3, KSR2, L1TD1, LAD1, LAMB2, LANCL1, LAPTM4B, LARGE2, LBH, LCA5, LCK, LDB2, LDHD, LEF1, LEMD1, LFNG, LGALS3, LGALS8, LGI1, LGR4, LGR5, LHFPL4, LHX9, LIFR, LIM2, LIN28A, LINGO1, LIX1, LIX1L, LLGL2, LMF1, LMLN, LMO1, LMOD1, LMX1A, LNPEP, LOXL1, LPAR3, LPIN1, LPIN2, LRAT, LRATD1, LRATD2, LRP11, LRP2, LRP4, LRRC4, LRRC4B, LRRC4C, LRRC57, LRRC8C, LRRIQ1, LRRN2, LSAMP, LSM10, LTBP4, LUZP2, LYN, LYPD1, LYRM9, LYST, MAB21L2, MACC1, MACROH2A1, MACROH2A2, MAD2L2, MAFB, MAGED1, MAGEH1, MAGI2, MAK16, MAL2, MAML3, MAN1A2, MAN1C1, MAN2A1, MAN2A2, MAP1A, MAP1B, MAP2, MAP6, MAP7, MAPK8IP3, MARCHF3, MARCHF5, MARCKS, MARF1, MARVELD2, MARVELD3, MAST4, MATCAP1, MATK, MB21D2, MBNL2, MBP, MBTPS2, MCC, MCOLN3, MCU, MDGA1, MECOM, MECP2, MEF2C, MEGF6, MEGF8, MEGF9, MEIS1, MEIS2, MESP1, MET, METRN, MFGE8, MGAT3, MGMT, MGST1, MICB, MID1, MITF, MLEC, MLLT1, MLLT3, MLX, MMADHC, MMP24, MMP25, MMRN1, MNS1, MOAP1, MOB3A, MORC4, MORN4, MRAP2, MRC2, MRM1, MRPL15, MRPL18, MRPS12, MRPS18A, MRS2, MSANTD4, MSI1, MSRB3, MSX2, MT1E, MT1F, MT1G, MT1H, MT1X, MT2A, MTA3, MTCL1, MTERF2, MTHFD2, MTMR12, MTMR14, MTMR4, MTR, MTSS2, MUC3A, MVB12B, MXD3, MXRA8, MYB, MYL6, MYL7, MYL9, MYLIP, MYLK, MYO1E, MYOF, MYOZ3, MZF1, NAALAD2, NALF2, NANOG, NAP1L5, NARS1, NAV1, NAV3, NBEAL2, NCALD, NCAM1, NCKAP5, NCOA6, NDN, NDRG1, NDUFAB1, NDUFAF4, NDUFAF7, NDUFB9, NDUFS6, NECAB1, NEDD9, NEFL, NEK6, NEK8, NEO1, NEXN, NFATC1, NFE2L3, NFIB, NHLH1, NID1, NID2, NIPAL1, NKD1, NKX1-2, NLGN1, NLGN2, NLGN4X, NLN, NLRP1, NME5, NMI, NMRK2, NOC3L, NOG, NOL11, NOL4L, NOP16, NOP56, NOS1, NOS2, NOTCH2, NOVA1, NOVA2, NPC1, NPR3, NQO2, NR2E1, NR2F1, NR2F2, NR3C1, NR5A2, NRIP1, NRP1, NRXN1, NRXN2, NSD2, NSG1, NTN1, NTRK2, NUAK1, NUAK2, NUCB2, NUDT1, NUP35, OAF, OAT, OAZ2, ODC1, ODF2, OGDHL, OLFM3, OLFML3, OLIG3, ONECUT2, OPN3, ORAI2, ORMDL2, OSBPL10, OTX1, OVOL1, OXNAD1, P3H1, P3H2, P4HA2, PACSIN3, PAG1, PAIP2B, PAK1IP1, PAK3, PALLD, PALM, PALS1, PAMR1, PAPLN, PAPPA, PARD3B, PARN, PARP14, PARVA, PATJ, PAX3, PAX5, PAX6, PBK, PCBP4, PCDH1, PCDH11X, PCDH11Y, PCDH17, PCDH19, PCDH8, PCDH9, PCDHA10, PCDHGA6, PCED1A, PCOLCE, PCYOX1L, PCYT1B, PDCD10, PDCD2L, PDCD4, PDGFA, PDGFC, PDGFRA, PDGFRB, PDK3, PDLIM1, PDLIM7, PDPN, PEDS1, PER1, PEX11A, PFKFB3, PFKFB4, PHACTR2, PHB1, PHC1, PHC2, PHLDA1, PHLDA2, PIANP, PIAS1, PIBF1, PIEZO1, PIEZO2, PIGL, PIGX, PIK3CD, PIK3R1, PIM2, PINX1, PIP4P2, PIPOX, PITPNC1, PITX1, PIWIL2, PKDCC, PKIA, PKIB, PKNOX2, PLA2G3, PLAAT3, PLAAT5, PLAC9, PLAGL1, PLCB1, PLCE1, PLCL2, PLEKHA4, PLEKHG1, PLK2, PLP1, PLPP1, PLPP2, PLS1, PLS3, PLSCR1, PLXNB2, PMAIP1, PNMA1, PNMA8A, PNO1, PNP, PODXL, POFUT4, POLR1G, POLR3G, POLR3GL, POSTN, POU3F1, POU3F2, POU3F3, POU5F1, POU5F1B, PPA1, PPARGC1B, PPFIBP1, PPL, PPM1H, PPM1J, PPM1N, PPP1R14A, PPP1R1B, PPP1R3E, PPP1R3F, PPP2R2B, PPP2R2C, PPP2R5A, PRDM14, PRDM16, PRDX1, PRELID2, PRH1, PRKACA, PRKCA, PRR13, PRR15, PRSS16, PRSS8, PRTG, PSMB3, PSTPIP2, PTAR1, PTCHD1, PTGES2, PTGIS, PTGR1, PTGR3, PTH1R, PTPN18, PTPN2, PTPN21, PTPRM, PTPRO, PURG, PWP1, PWWP3B, PYCARD, PYGO1, QSOX1, R3HDM2, RAB11FIP1, RAB15, RAB25, RAB3B, RABGAP1L, RABGGTB, RABL2A, RAC3, RADX, RAI1, RALGDS, RAP1GAP2, RARG, RARRES2, RASGRP2, RBFOX1, RBFOX3, RBM47, RBMS2, RBP7, RBPMS, RBPMS2, RCAN3, RCBTB2, REC8, RELA, RELN, REPIN1, RESF1, RET, REV3L, REXO2, RFX2, RFX3, RFX4, RFXAP, RGS12, RGS16, RGS3, RGS5, RHBDD1, RHBDD2, RHBDL3, RHOB, RHOBTB1, RHOBTB2, RHOBTB3, RIGI, RIMBP2, RIMS4, RIN2, RINL, RIPK4, RIPOR1, RIPPLY3, RND2, RNF103, RNF125, RNF144A, RNF152, RNF175, RNFT2, ROBO2, ROR1, RORA, RPF2, RPL12, RPL27A, RPP25, RPRM, RPRML, RPS29, RPSA, RRAGD, RRAS2, RRP12, RRP9, RRS1, RSPH3, RSPO1, RSPO2, RSPO3, RTL5, RTL6, RTN1, RTN4IP1, RTP1, RYR1, RYR2, S1PR1, SACK1F, SACK1G, SAMD5, SAMHD1, SANBR, SARM1, SAT1, SCAMP5, SCD, SCD5, SCG3, SCGB3A2, SCML1, SCN3A, SCN9A, SCNN1A, SCUBE1, SCUBE2, SCUBE3, SDK1, SDK2, SEC31B, SEL1L3, SELENOP, SELENOW, SEMA3C, SEMA4F, SEMA6A, SENP2, SEPHS1, SERF2, SERPINB9, SERTAD2, SETBP1, SETD7, SEZ6, SFMBT2, SFRP1, SFT2D1, SGF29, SGIP1, SGK3, SH3KBP1, SHANK2, SHC3, SHFL, SHISA9, SIMC1, SINHCAF, SIPA1L2, SIRT1, SIRT3, SKIDA1, SKIL, SLC16A1, SLC16A14, SLC1A3, SLC22A17, SLC24A2, SLC25A16, SLC25A19, SLC25A22, SLC25A24, SLC25A26, SLC27A3, SLC29A1, SLC29A3, SLC2A1, SLC2A4RG, SLC30A3, SLC35D1, SLC35E2B, SLC35F2, SLC35F6, SLC36A4, SLC37A1, SLC38A5, SLC38A7, SLC44A1, SLC4A11, SLC66A3, SLC6A15, SLC6A16, SLC7A2, SLC7A3, SLCO1A2, SLCO4A1, SLIRP, SLIT2, SLIT3, SLITRK5, SLX9, SMAD3, SMAD9, SMAGP, SMARCA2, SMARCD3, SMIM10L2A, SMIM24, SMIM8, SMPDL3B, SNAI2, SNCA, SNRPN, SOBP, SORBS1, SORBS2, SORCS2, SORL1, SOS2, SOX1, SOX10, SOX15, SOX17, SOX2, SOX21, SOX3, SOX5, SOX6, SOX9, SP2, SP5, SPACA9, SPAG16, SPAG17, SPARC, SPATA17, SPATA33, SPECC1, SPEF2, SPHK1, SPINK5, SPINT1, SPINT2, SPOCK1, SPRYD4, SPSB2, SRGAP3, SRR, SRRM4, SRY, SS18L2, SSBP4, SSTR2, ST14, ST3GAL1, ST6GAL1, ST6GAL2, ST8SIA1, ST8SIA2, STEAP2, STIM1, STK38L, STK40, STMN4, STOM, STOX2, STX3, SULF1, SULF2, SUN2, SVIL, SWAP70, SYNGR3, SYT11, SYT14, SYT17, SYT2, SYT6, SYTL2, TAF4B, TAGLN3, TALDO1, TANC1, TANC2, TAOK3, TAP1, TARS1, TBC1D15, TBC1D23, TBC1D30, TBC1D32, TBC1D5, TBC1D9, TBCK, TBX1, TBX2, TBX3, TC2N, TCAF1, TCEA1, TCEAL3, TCEAL5, TCEAL7, TCHP, TCTN1, TCTN2, TEAD4, TECPR1, TENM2, TENM4, TENT5A, TENT5B, TERF1, TESMIN, TET2, TEX10, TEX15, TFAP2A, TFE3, TFPI, TGFBR1, THBS2, THEM4, THRB, THY1, TIMCC, TIMM10, TIMM13, TIMM50, TIMP3, TIMP4, TIPE1, TJP2, TJP3, TLCD1, TLE2, TMC5, TMEM106C, TMEM125, TMEM132A, TMEM132B, TMEM132C, TMEM147, TMEM158, TMEM164, TMEM170B, TMEM175, TMEM178A, TMEM231, TMEM263, TMEM37, TMEM38A, TMEM54, TMEM64, TMEM67, TMEM88, TMEM8B, TMEM91, TMSB15A, TMX1, TMX4, TNFAIP1, TNFRSF19, TNFRSF25, TNNC2, TNNT1, TNRC18, TOM1L2, TOMM7, TOP1MT, TOR3A, TP53RK, TPBG, TPD52, TPM3, TPPP3, TPST2, TRABD2A, TRAF3, TRAPPC2L, TRH, TRIAP1, TRIL, TRIM25, TRIM38, TRIM39, TRIM5, TRIM71, TRIM9, TRIML2, TRMT9B, TRNP1, TRO, TRPC4, TRPM3, TSC22D3, TSHZ1, TSHZ2, TSLIG3A, TSPAN11, TSPAN17, TSPAN18, TSPOAP1, TSPYL4, TSTD1, TTC28, TTC3, TTC32, TTLL12, TTLL3, TTR, TTYH1, TTYH3, TUBA4A, TUBGCP5, TUNAR, TXLNG, TXNIP, UBA52, UBALD1, UBE2J1, UBE3D, UBTD1, UCHL1, UGP2, UGT3A2, UGT8, ULK2, ULK4, UNC13A, UNC5B, UNC5C, UNG, UPP1, UQCRH, UQCRHL, USO1, USP28, USP3, USP32, USP44, USP9X, UTF1, UTP25, VAMP8, VANGL2, VASH1, VASH2, VASP, VCAM1, VENTX, VEPH1, VGLL3, VGLL4, VIM, VIPR2, VPS18, VRTN, VSIG10, VSNL1, VWDE, WASF1, WASF3, WDHD1, WDR13, WDR4, WDR43, WDR74, WDR86, WFIKKN1, WHAMM, WIPF1, WLS, WNT2B, WNT3A, WNT4, WNT5A, WNT5B, WNT7B, WSB1, WTIP, WWC1, XYLT1, YAF2, YBX2, YDJC, YPEL1, YRDC, ZBED6, ZBTB16, ZBTB20, ZBTB3, ZC3H12B, ZC3H6, ZDBF2, ZDHHC23, ZEB1, ZFAND3, ZFHX3, ZFHX4, ZFP36L1, ZFP42, ZFYVE16, ZHX1, ZIC1, ZIC4, ZIK1, ZKSCAN1, ZKSCAN2, ZKSCAN8, ZMAT1, ZNF101, ZNF117, ZNF134, ZNF135, ZNF197, ZNF202, ZNF267, ZNF296, ZNF300, ZNF316, ZNF35, ZNF350, ZNF362, ZNF395, ZNF398, ZNF428, ZNF480, ZNF501, ZNF502, ZNF503, ZNF518B, ZNF521, ZNF525, ZNF528, ZNF536, ZNF580, ZNF584, ZNF587B, ZNF589, ZNF595, ZNF600, ZNF613, ZNF614, ZNF616, ZNF618, ZNF649, ZNF667, ZNF677, ZNF688, ZNF692, ZNF70, ZNF701, ZNF703, ZNF704, ZNF708, ZNF713, ZNF717, ZNF721, ZNF785, ZNF800, ZNF813, ZNF814, ZNF829, ZNF83, ZNF836, ZNF850, ZNF880, ZNF883, ZPR1, ZSCAN10, ZSCAN2, ZSWIM6, ZYG11A
